Paper: PMC7849104
Source: Rummagene, which extracts columns of genes from supplementary tables. Genes are given as human symbols even where the study used another organism, and not in the table's order.

Column: 13073_2020_816_MOESM3_ESM.xlsx-Table_S5_All_baits_and_targets-Unnamed_18; 13073_2020_816_MOESM3_ESM.xlsx-Table_S5_Targets-Nearest_Ensembl
Caption: and to its interacting region as “target.” In total, 54 target loci overlapping with **3**  Additional file 3: Table S5. List of the 76 SNPs overlapping with a chromatin interaction region (bait regions) and their 54 targets
Genes (32): PTX3, IER2, ARL4A, BDNF, ZNF654, HACD4, FSHR, CFDP1, PITPNB, GBX2, SIAH3, TMEM38B, VRK1, XBP1, EPHA3, ENPEP, TBX5, DDHD1, SALL3, PXMP4, CTRB2, ALK, AEBP2, KLHL14, TMEM196, LAYN, COX6A1, MN1, ETV1, VPS13D, CHMP4B, CCNY

Column: 13073_2020_816_MOESM3_ESM.xlsx-Table_S5_All_baits_and_targets-Unnamed_19; 13073_2020_816_MOESM3_ESM.xlsx-Table_S5_Targets-Gene_Name
Genes (33): ARL4A, ALK, ENPEP, CHMP4B, VPS13D, AEBP2, CTRB2, PXMP4, CFDP1, COX6A1, IER2, TMEM196, EPHA3, FSHR, HACD4, KLHL14, PITPNB, MN1, SALL3, PTX3, TBX5, BDNF, OOSP1, DDHD1, ETV1, GBX2, ZNF654, TMEM38B, SIAH3, VRK1, XBP1, CCNY, LAYN

Column: 13073_2020_816_MOESM2_ESM.xlsx-Table_S4-Unnamed_13
Caption: according to their LMI scores (LMI ≥ 5.1071) resulting in 510 SNPs, which included **2**  Additional file 2: Table S4. List of the 510 SNPs prioritized according to their Local Moran Index (LMI)
Genes (178): ZNF423, LAIR1, TTC28, BCAR1, MINDY1, LYSMD4, PECR, SCLY, MS4A1, CSMD3, BEST3, CPNE8, ASF1A, TEX15, MS4A5, ARHGEF28, PEX5L, CPXM1, GPRC6A, GATD3, EFCAB5, ALG10B, KCNH3, ADAM29, DESI2, MS4A14, TMEM130, OR6P1, MYO16, SIGLECL1, CCDC117, ANKRD30A, UBE4B, ATP10B, ACTL7B, CACNA1A, PELO, CXCL13, TMBIM6, TLE4, DYNLL1, OR56B1, KDM4C, CSRNP2, RGS3, RPS23, FAM184A, ALAD, WDTC1, CDKN2A, DENR, FOLH1, CHAC2, FABP12, NPIPA7, FSHR, EPHA3, MAF, BTG4, BCAR3, CHEK2, CCDC178, TEX26, KEL, FOXC1, NAA38, SETDB1, SEMA6D, SELP, HTR1B, C1GALT1, TPO, CALCOCO2, FGFBP2, ZNF133, ELK4, OR5M1, ZWINT, TRIM49B, LMOD3, MAP3K6, PDLIM5, SRRM3, DAPP1, NRSN1, TSC22D1, ZFR, SMARCA2, IYD, OSBPL7, ETS2, TIPARP, SALL3, KCNB2, RTP3, TMEM120A, JMJD1C, COL5A2, SPTA1, NEBL, OR5M11, FSCB, OR4C12, NRG1, DTD1, VPS4A, PRC1, PLBD1, ZNF12, MTTP, HSD17B4, SEL1L2, SLC45A3, MREG, MRC2, LRRC36, HMX1, PPP2CB, BCL2, SEC23B, TBX3, TDG, RFX6, PRICKLE2, HCAR1, PSMC2, FHDC1, NAPEPLD, PLA2G12A, CDKN2B, NDUFAF5, DCC, DGKB, WDR75, CAPN13, MYO6, LAMP1, LRRN1, LCLAT1, AGTPBP1, DPP10, NIPSNAP3B, NR5A2, TPPP3, FGF18, PMP2, TRAPPC10, KLHL29, GALC, SIM1, GUCY2C, NRXN3, HOATZ, DNAH5, TRIM22, PROM1, SPATA7, ABCB5, CHGA, SENP6, DNAJC2, CITED4, AKAP19, URB2, KDM6B, RAB3GAP1, DYNC1I2, ROR2, LRFN5, SP6, DCAF5, ZNF32, MRPL10, ETV7, DPP6, SMURF1, GLI2, SIAH3

Column: 13073_2020_816_MOESM2_ESM.xlsx-Table_S4-Unnamed_14
Caption: according to their LMI scores (LMI ≥ 5.1071) resulting in 510 SNPs, which included **2**  Additional file 2: Table S4. List of the 510 SNPs prioritized according to their Local Moran Index (LMI)
Genes (181): SELP, SETDB1, CSMD3, SCLY, BEST3, MINDY1, LAMP1, ZNF423, MS4A1, PLBD1, CITED4, MYO16, TMEM120A, ALAD, DPP10, PMS2, VPS4A, PPP2CB, DPP6, FHDC1, ABCB5, TDG, GALC, OR5M11, DYNC1I2, SALL3, KDM4C, ARHGEF28, HMX1, AGTPBP1, LRRN1, PEX5L, GATD3, CCDC178, ZNF12, TEX15, NRSN1, FABP12, ZFR, SLC45A3, TMBIM6, BCAR1, FOLH1, FOXC1, DGKB, NIPSNAP3B, OR56B1, RTP3, ELK4, CCDC117, SP6, LMOD3, AKAP19, RFX6, TRIM49B, KLHL29, SMARCA2, NEBL, FAM184A, TPO, MS4A5, MREG, DCAF5, SPTA1, NRXN3, CHAC2, WDR75, CHEK2, TRIM22, MRPL10, ALG10B, KDM6B, CHGA, TPPP3, PLA2G12A, OR5M1, LCLAT1, ACTL7B, PRC1, DNAJC2, PROM1, EFCAB5, CDKN2A, SIM1, TIPARP, KCNH3, SIGLECL1, TRAPPC10, HCAR1, GUCY2C, NDUFAF5, CPXM1, HSD17B4, C1GALT1, MAF, CPNE8, ROR2, OR6P1, RPS23, PELO, PMP2, MRC2, NPIPA7, JMJD1C, ASF1A, HOATZ, PECR, NRG1, PDLIM5, COL5A2, CXCL13, DNAH5, DAPP1, BTG4, TSC22D1, SEMA6D, ASB3, CACNA1A, SENP6, ADAM29, BCAR3, ZWINT, ATP10B, PSMC2, TLE4, NAPEPLD, MTTP, TEX26, HTR1B, BCL2, WDTC1, NAA38, DCC, SEC23B, TBX3, SEL1L2, OSBPL7, ZNF32, ETS2, OR4C12, CSRNP2, RGS3, URB2, SPATA7, UBE4B, SMURF1, MS4A14, ZNF133, CDKN2B, RAB3GAP1, CAPN13, MYO6, LRRC36, LYSMD4, FSHR, IYD, FGF18, GPRC6A, EPHA3, DENR, DESI2, TTC28, FSCB, ANKRD30A, LAIR1, MAP3K6, PRICKLE2, FGFBP2, SRRM3, KCNB2, GLI2, NR5A2, ETV7, KEL, MUC19, CALCOCO2, DYNLL1, SIAH3, TMEM130, DTD1, LRFN5

Column: 13073_2020_816_MOESM1_ESM.docx-3-Gene
Caption: case-control study conducted in Spain, Italy, Sweden, Germany, UK, and Ireland, between 2009 and 20**1**  Additional file 1: Table S1. Characteristics of the study populations. Table S2. Replication of the SNPs reported as associated with pancreatic cancer risk in European population and published in GWAS Catalog. Table S3. Validated variants (at the nominal p-value), in PanScan and PanC4 populations, among the top 20 SNPs identified in the PanGenEU GWAS study. Figure S1. Functional in-silico analysis strategy followed to identify novel genomic regions previously prioritized using the 1D, 2D and 3D approaches. Figure S2. GWAS Manhattan plot for the PanGenEU study. The x-axis is the genomic position of each variant and the y-axis is the −log10 p-value obtained in the 1D analysis. Figure S3. Q-Q plots for pancreatic cancer risk of the association results using the PanGenEU case-control study (S2a) and PanGenEU&EPICURO study populations (S2b). Figure S4. Scatterplot of the local Moran’s index (LMI) obtained in the 2D approach and the –log10 p-value obtained in the GWAS analysis (1D approach). Figure S5. Results of the benchmarking test showing that the median rank position of the LMI values for the 22 pancreatic cancer signals from the GWAS Catalog is significantly higher than 10,000 randomly selected sets of the same size. Figure S6. Minor allele frequency (MAF) distributions for the top 97 SNPs identified by LMI (in pink) and by GWAS (in blue). Figure S7. LMI Manhattan plot for the PanGenEU study. The x-axis is the genomic position of each variant and the y-axis is the LMI value obtained in the 2D analysis. Figure S8. Q-Q plots show significant enrichment of SNPs with low p-values in the variants prioritized in the 2D-approach (S8a), and in the credible sets derived from them (S8b). Figure S9. Complementary NETWORK (in blue our input KEGG pathways; in green, the complementary pathways interconnected with them) obtained with Pathway-connector webtool
Genes (8): WNT2B, EDNRA, HNF4G, BCAR1, NR5A2, CLPTM1L, TERT, SMC2

Column: 13073_2020_Article_816.nxml--Nearest_gene
Caption: or not in the top 20 SNPs, other variants of interest identified by the **1**  Novel pancreatic cancer genetic susceptibility hits prioritized by approaches 1D, 2D, and 3D, as well as by in silico functional analysesSETDB1, FAM63A/MINDY1NR5A2SCTRSEC63GPRC6ARFX6CASC8CDKN2AKDM4CROR2MS4A5SIAH3LRRC36BCAR1/CTRB2RPH3ALMN1XBP1
Genes (14): LRRC36, RPH3AL, NR5A2, KDM4C, ROR2, MS4A5, XBP1, SEC63, CDKN2A, SCTR, SIAH3, GPRC6A, RFX6, MN1
